Paper: PMC3187626
Gene lists read by software from the paper's tables and supplementary files (Rummagene). Names were converted to human gene symbols, whatever the organism studied; row order is not kept.

Column: v1.xml-Table_2-Gene
Genes (6): CACNA1B CACNA1G GRIA2 GRIA3 KCNC2 TRPV1

Column: v1.xml-Accessory_Table_3-Factor
Genes (12): CREB1 E2F1 FOXC1 FOXL1 NFIL3 NFKB1 NFYA RELA SOX9 TBP YY1 ZEB1

Column: v1.xml-Accessory_Table_3-Factor_1
Genes (13): FOXC1 GABPA GATA3 HINFP MAX NFYA PPARG REL SRF STAT1 TBP TFAP2A USF1

Column: v1.xml-Accessory_Table_3-Factor_2
Genes (11): ETS1 FOXC1 GATA2 HINFP NFYA PPARG REL REST SRF TFAP2A ZEB1

Column: v1.xml-Accessory_Table_4-Unnamed_0
Genes (16): CREB1 E2F1 ELK1 FOXC1 FOXD1 FOXF2 FOXI1 FOXL1 GABPA GATA2 GATA3 MEF2A NFYA NR2F1 SRY TBP
